Paper: PMC6385475
Source: Rummagene, which extracts columns of genes from supplementary tables. Genes are given as human symbols even where the study used another organism, and not in the table's order.

Column: 13046_2019_1092_MOESM5_ESM.xlsx-Sheet1-Differentially-expressed_genes_between_BM_and_BM-_samples_identified_by_DESeq2_log2Fold_Change_2
Caption: (BM-) to examine potential signaling pathways and gene signatures associated with brain metastases. Totally, **5**  Differentially-expressed genes between BM+ and BM- samples identified by DESeq2 (log2Fold Change>2). (XLSX 87 kb)
Genes (364): A4GALT, ABCC3, ABI2, ACAP2, ACOT8, ACTRT3, ADAD2, ADAM23, ADGRF5, ADGRG5, AEBP1, AFAP1, AKAP11, AKR1C3, ALG12, ALOX15B, ALPK2, ANAPC11, ANKRD54, AP5M1, APH1A, AQP1, ARFGEF3, ARHGAP24, ARHGEF17, ARHGEF39, ATL1, ATP2A1, ATP9A, BCL11A, BCL2A1, BORCS6, C16orf54, C22orf23, CA5A, CADM3, CAPN8, CAPNS2, CCDC158, CCDC191, CCDC24, CCDC39, CCDC87, CCL20, CCN1, CCND1, CCND2, CD200, CD300E, CD8A, CDC14B, CDC42BPB, CDHR1, CDK5RAP2, CGN, CHDH, CLDN22, CLDN3, COL17A1, COMP, CPAMD8, CPEB4, CRABP2, CRIP2, CSN3, CSTA, CTDSPL, CXCL6, CYP4F11, DAPL1, DCUN1D1, DGKE, DLK2, DPP4, DUOXA2, DUSP6, E4F1, EDARADD, EDN1, EEF1A2, EGLN3, EHBP1, EHMT2, EMSY, EPB41, EPB41L3, EPCAM, ERCC6, ERGIC1, ERRFI1, ESCO2, FAM3C, FAM50A, FBXO21, FDCSP, FMO3, FOXA1, FOXO3, GALK2, GBP4, GDE1, GINS3, GLB1L3, GOLGA6L7, GPR3, GPRC5A, GRAMD2A, GREP1, GSTA1, GTF3C3, HCK, HEATR5A, HEPHL1, HLCS, HLX, HRNR, HSCB, HTR2B, HYCC1, ICAM2, IGFBP2, IGFBP3, IGSF10, IL13RA1, IL1RAP, INHBC, INO80E, INTS12, ISLR, ITGA3, ITGA7, ITGB5, IZUMO1, JAG2, KCTD19, KDM4B, KIF11, KIF1B, KLF12, KLF5, KLRK1, KRT13, KRT14, KRT15, KRT37, KRT7, KRT8, LARP1, LCN2, LEP, LGALS3, LGR5, LIN7A, LMBRD1, LPAR6, LPCAT1, LRIT2, LRRC4, LRRN2, LTO1, LYLDT1, LYPD1, MACROH2A1, MAFK, MAGI2, MALL, MAT2A, MBTPS1, MDM2, MED28, MGP, MICOS10, MIEN1, MINDY4, MIPOL1, MLPH, MMP1, MMP24OS, MOCS1, MT-ND6, MTCL1, MTERF4, MTMR3, MUC1, MXD1, MYB, MYO16, NCEH1, NDUFS7, NEDD1, NEURL1B, NEURL3, NEUROD2, NFATC2IP, NFATC4, NFIB, NFRKB, NIPA1, NKX2-1, NOC2L, NPBWR1, NPL, NR2F1, NRN1, NTRK2, NUP62, NUTM2G, OLFM1, P3H2, PADI2, PALM3, PBXIP1, PCCA, PCDHA11, PCDHA12, PCNX4, PCP4L1, PCSK7, PDE6B, PDK4, PDLIM7, PEX5L, PGS1, PHKA2, PHPT1, PIGP, PITX1, PKP1, PLCH2, PLEKHG3, PLEKHG4B, PLIN2, PLIN4, PLIN5, PLOD1, PMEPA1, PNPO, PODNL1, PPFIA1, PPIAL4G, PRDM2, PRKAR2A, PSD3, PSPC1, PTTG1, PYGL, RAB6C, RARA, RB1, RBFOX3, RDH12, RELN, RHCG, RHOU, RNASE1, RNF128, ROBO1, ROS1, RWDD2A, S100A10, SACK1C, SAMD4B, SAMM50, SARM1, SAV1, SCAPER, SCG5, SCN3A, SCN9A, SDC1, SEL1L2, SEMA3B, SERPINE1, SEZ6L2, SH3PXD2A, SIVA1, SLC15A1, SLC19A1, SLC1A7, SLC25A21, SLC25A42, SLC29A2, SLC34A2, SLC7A11, SLC8B1, SLFNL1, SLX4, SMAD5, SNAPC5, SNX10, SOX2, SPATC1, SPIB, SPINK5, SPRR3, SPTBN5, SSTR2, ST7L, STAP2, STRN3, SUSD5, SYNM, SYT2, SYTL4, SZT2, TACC1, TACC3, TBPL1, TBX6, TCF4, TEDC2, TENT5A, TERF1, TEX2, TFAP2A, TGFB1I1, TGFBI, TGFBR3L, TIRAP, TLE1, TMC5, TMEM266, TMEM79, TMEM86A, TMPRSS2, TNFAIP2, TNFRSF12A, TNFRSF25, TNXB, TPO, TREH, TRIAP1, TRIM29, TRIM46, TSHZ2, TTC14, TTLL2, UBXN6, UBXN7, VCX3B, VNN1, VPS13C, VSIG10, VWA1, VWA5B2, WBP11, WDR90, WNT16, WNT5A, ZBTB45, ZBTB7A, ZC3H14, ZDHHC8, ZFP3, ZFP41, ZIC5, ZNF280B, ZNF446, ZNF484, ZNF551, ZNF764, ZNF790, ZNF816, ZSCAN18

Column: 13046_2019_1092_MOESM2_ESM.xlsx-1220_genes-Differentially-expressed_genes_in_lung_adenocarcinoma_tissues_against_normal_tissues_among_TCGA_GSE32863_and_GSE7670_datasets
Caption: We tried to find candidate genes involved in lung cancer by analyzing GEO dataset (GSE3**2**)  Differentially-expressed genes in lung adenocarcinoma tissues against normal tissues among TCGA, GSE32863 and GSE7670 datasets. (XLSX 25 kb)
Genes (1208): AARS1, ABCA12, ABCA4, ABCB6, ABCB9, ABCE1, ABCF1, ABCF2, ABCF3, ABHD11, ABTB2, ACACA, ACAD8, ACHE, ACOT11, ACOT13, ACOX1, ACP6, ACTL6A, ACTR5, ADAM12, ADAM28, ADAM8, ADAMDEC1, ADAR, ADORA1, ADORA2B, ADRM1, AGA, AGR2, AGRN, AGT, AHCY, AHNAK2, AIFM1, AIM2, AIMP2, AK2, AKAP1, AKR1B10, ALDH18A1, ALDH3B2, ALDOA, ALG8, ALKBH4, AMMECR1, AMPD3, AMZ2, ANTKMT, AP1B1, AP1G2, AP1M2, AP3D1, APEX1, APEX2, APLP1, APOOL, APRT, ARHGEF16, ARMCX5, ARSL, ASCC3, ASF1B, ASL, ASNS, ASPHD1, ASPM, ASS1, ATAT1, ATF6, ATG12, ATIC, ATP10B, ATP13A2, ATP1B1, ATP2A2, ATP5MC1, ATP5PD, ATP6V0E2, ATP6V1C1, AUP1, AURKA, AURKAIP1, AURKB, AVL9, B3GAT3, B3GNT3, B4GALT2, B4GALT3, B4GALT7, BACE2, BARD1, BASP1, BATF, BBLN, BCAP31, BCKDK, BCL9, BCR, BIK, BIRC5, BLM, BMS1, BORA, BPHL, BRCA1, BRCC3, BRMS1, BUB1, BUB1B, BUD23, BZW2, C11orf24, C1GALT1, C1GALT1C1, C1orf35, CA10, CABYR, CACNB3, CAD, CALR, CALU, CANT1, CARM1, CASK, CASP6, CBLC, CBX3, CCDC134, CCDC28B, CCDC86, CCN4, CCNA2, CCNB1, CCNB2, CCNE1, CCNF, CCNO, CCT5, CCT6A, CCT8, CD207, CD24, CD2AP, CDC20, CDC25A, CDC25C, CDC45, CDC5L, CDC6, CDCA3, CDCA4, CDCA8, CDCP1, CDH1, CDH3, CDK1, CDK4, CDK5, CDK5RAP1, CDKN2A, CDKN3, CDT1, CEACAM1, CEACAM5, CEACAM6, CELSR3, CENPE, CENPF, CENPI, CENPM, CENPN, CEP250, CEP43, CEP55, CEP70, CEP72, CERS6, CFB, CHAF1A, CHAF1B, CHCHD2, CHD1L, CHEK1, CHEK2, CHGB, CHPF, CHPF2, CIAO3, CILP, CISD1, CKAP2, CKAP4, CKAP5, CKS1B, CLBA1, CLCN3, CLCN7, CLDN3, CLDN4, CLDN7, CLN3, CLNS1A, CLTC, CNIH4, COA1, COA3, COASY, COIL, COL10A1, COL11A1, COL17A1, COL18A1, COL1A1, COL1A2, COL3A1, COL5A1, COL5A2, COL6A3, COL7A1, COL9A2, COMP, COPA, COPB1, COPB2, COPG1, COQ9, CORO1B, CP, CPD, CPNE7, CPSF4, CPSF6, CR2, CRABP2, CRELD2, CRLF1, CSE1L, CSNK1D, CSPG5, CST1, CST2, CSTF2, CSTF3, CTPS1, CTPS2, CTTN, CUL7, CXCL13, CXCL14, CYB561, CYBC1, CYP27B1, CYP2J2, CYREN, DAP, DAP3, DBN1, DBNDD1, DCBLD2, DCTN5, DCTPP1, DDOST, DDX27, DDX41, DDX52, DDX56, DECR2, DENND1A, DEPTOR, DESI1, DFFA, DHCR7, DHTKD1, DHX40, DIO2, DLG3, DLG5, DLGAP5, DNA2, DNAJA3, DNAJC12, DNAJC9, DNM2, DNMT1, DNMT3B, DNPH1, DONSON, DPAGT1, DPH2, DPP3, DPP4, DPY19L1, DROSHA, DSG2, DSP, DST, DTL, DTYMK, DUS1L, E2F3, E2F8, ECM1, ECT2, EEF1A2, EEF1E1, EFCAB11, EFNA4, EFNA5, EGFR, EGLN3, EIF2AK1, EIF2B2, EIF3B, EIF3I, EIF4EBP1, EIF6, EIPR1, ELF3, ELL3, ELMO3, EMC9, ENC1, ENO1, ENO2, ENO3, EPCAM, EPHA1, EPHB2, EPHB3, EPHX3, EPN3, EPRS1, ERAL1, ERBB2, ERBB3, ERC2, ERCC6L, ERGIC3, ERI2, ESRP1, ESRRA, ETNK2, ETV4, EVPL, EXOC7, EXOSC4, EXOSC5, EZH2, F12, F2RL1, FA2H, FADD, FAF2, FAM13A, FAM50A, FANCA, FANCI, FAP, FASTK, FAT1, FBXL6, FBXO2, FBXO28, FBXO34, FCGBP, FCHO1, FEN1, FERMT1, FGD6, FH, FHL2, FIRRM, FKBP11, FKBP14, FKBP3, FKBP4, FKBPL, FLAD1, FLNB, FNDC4, FOXA1, FOXM1, FRK, FTSJ1, FUT2, FUT3, FUT6, GABBR2, GAD1, GALE, GALNT14, GALNT2, GALNT3, GALNT6, GAPDH, GAR1, GART, GCAT, GCDH, GCNT3, GDF15, GFPT1, GFRA3, GFUS, GGCT, GGCX, GINS2, GINS4, GJB1, GLB1L2, GLRX3, GLS2, GMDS, GMNN, GMPPA, GMPS, GOLGA5, GOLM1, GOLPH3L, GORASP2, GOSR2, GOT2, GPI, GPN2, GPR37, GPR87, GPRC5C, GPS1, GPSM2, GRAMD4, GRB14, GRB7, GREM1, GRHL2, GRIK2, GSDMB, GSPT1, GSS, GTF2IRD1, GTF3C2, GTPBP2, GTPBP3, GTSE1, GUSB, GYG2, H1-0, H2AC25, H2AX, H2BC12, H2BC5, HABP2, HARS2, HAX1, HDAC3, HDGF, HDHD3, HEATR1, HELLS, HGD, HGS, HIF1A, HILPDA, HJURP, HMBS, HMGA1, HMGB2, HMGB3, HMMR, HNRNPAB, HOMER3, HOOK1, HOOK2, HOXB7, HPN, HPRT1, HS3ST1, HSPA4, HSPA9, HSPB1, HSPD1, HUWE1, HYAL3, HYOU1, IARS1, ICA1, IDE, IDH2, IDH3G, IFNAR2, IFNGR2, IFT27, IGF2BP3, IGFBP3, IKZF3, IL2RA, ILF2, ILF3, IMP4, INAVA, INTS1, INTS5, INTS8, IPO4, IPO9, IQCE, IRAK1, IRF6, IRF7, IRX5, ISG15, ITGA2, ITGB4, ITM2C, ITPA, ITPKA, JMJD4, JPT1, JTB, JUP, KAT2A, KCNK1, KCNK12, KCNK5, KCNN4, KCTD13, KDELR2, KDELR3, KDM1A, KDM5B, KDM5C, KHDC4, KIF11, KIF14, KIF15, KIF18A, KIF20A, KIF2A, KIF2C, KIF4A, KLC2, KNOP1, KNTC1, KPNA1, KPNA2, KPNB1, KRI1, KRT15, KRT16, KRT18, KRT19, KRT7, KRT8, L2HGDH, LACTB2, LAD1, LAGE3, LAMB3, LAMP5, LAPTM4B, LARS2, LCN2, LDAF1, LDHA, LDOC1, LGALS3BP, LGR4, LGSN, LIG1, LIG3, LMNB1, LMNB2, LONP1, LPCAT1, LRBA, LRPPRC, LRRC15, LRRC20, LRRC8B, LSM12, LSM5, LSR, LYPD1, LYPLA2, MACO1, MAD2L1, MAGED1, MAN1A2, MANF, MAP3K13, MAP3K9, MAP7, MAPK13, MARCKSL1, MARK2, MAZ, MB, MCM2, MCM3, MCM4, MCM5, MCM6, MCM7, MDH2, MDK, MEA1, MED20, MELK, MEN1, MEST, MET, METTL1, METTL13, METTL17, METTL25B, MFAP2, MGAT4B, MGRN1, MIF, MIOS, MIS18A, MKI67, MLEC, MLST8, MMACHC, MMP1, MMP10, MMP11, MMP12, MMP13, MMP15, MMP3, MMP9, MNX1, MOCOS, MORC2, MOSPD3, MPZL1, MPZL2, MRGBP, MRM1, MRPL12, MRPL15, MRPL17, MRPL2, MRPL3, MRPL42, MRPL9, MRPS10, MRPS12, MRPS16, MRPS17, MRPS33, MRPS7, MSH6, MTFR1, MTHFD1, MTHFD2, MTIF2, MTX1, MTX2, MUC1, MUC16, MX2, MXRA5, MYO6, MYO7A, MZB1, NAA10, NAA40, NADK, NARF, NAT10, NAT9, NCAPG, NCAPG2, NCBP2, NCDN, NDC1, NDC80, NDUFB11, NDUFS1, NDUFV1, NEK2, NELFCD, NET1, NETO2, NEU1, NFATC2IP, NFE2L3, NFYA, NHP2, NIPBL, NIPSNAP1, NIT1, NKIRAS2, NKRF, NLE1, NME1, NME4, NMU, NOC2L, NOL11, NOL3, NOL6, NONO, NOP16, NOX4, NPEPPS, NPLOC4, NPM3, NPTX2, NQO1, NR2F6, NRIP3, NSL1, NSUN5, NT5DC2, NT5E, NTAQ1, NUDT1, NUP107, NUP155, NUP205, NUP210, NUP42, NUP43, NUP62, NUP62CL, NUP85, NUP88, NUSAP1, NVL, OAS1, OGFOD3, OGFR, OIP5, OPLAH, ORC5, ORC6, OTUB2, OVOL2, OXLD1, P2RY6, P4HA1, P4HB, PA2G4, PABPC1, PAEP, PAFAH1B3, PAICS, PAIP1, PAK1, PAK6, PALB2, PAM16, PAQR4, PARP1, PARP2, PAXIP1, PBK, PC, PCCB, PCDH7, PCLAF, PCP4, PCSK1N, PDIA4, PDIA6, PDLIM4, PERP, PEX11B, PEX6, PFAS, PFKL, PFKP, PGAP6, PGF, PGK1, PHKA1, PHLDA2, PIAS3, PIGT, PIM2, PIMREG, PITX1, PKM, PKMYT1, PKP3, PLAC1, PLAU, PLEK2, PLK1, PLK4, PLOD1, PLOD2, PLOD3, PLS1, PLXNA3, PLXNB3, PMAIP1, PMM2, PNO1, PNPO, PODXL2, POLA2, POLB, POLD1, POLD2, POLDIP2, POLE2, POLM, POLQ, POLR1C, POLR2D, POLR2H, POLR3K, POMT2, PON1, PON2, POU2AF1, PPAT, PPFIA1, PPFIBP2, PPIF, PPME1, PPP1CA, PPP1R14B, PPP2R3A, PRC1, PRDX4, PREB, PRKCSH, PRKDC, PRMT3, PRR15L, PRRC2A, PRSS22, PRSS8, PSAT1, PSMA5, PSMB2, PSMB3, PSMB4, PSMC1, PSMD11, PSMD12, PSMD14, PSMD2, PSMD3, PSMD4, PSME3, PSME4, PSPH, PTGES, PTK6, PTK7, PTPN3, PTPRF, PTRH2, PTTG1, PUF60, PUS1, PUS7, PYCR1, PYCR3, QPCT, QPRT, RAB15, RAB25, RAB26, RAB27A, RAB38, RABIF, RAC1, RACGAP1, RAD51AP1, RAD54B, RAE1, RAI14, RAMP1, RANBP1, RANGAP1, RBBP8, RCC1, RCN1, RCN3, RECQL4, RECQL5, RER1, RETREG2, RFC2, RFC4, RFC5, RGS17, RGS20, RHBDF2, RHOBTB3, RHOD, RHOT2, RIOX1, RIPK4, RIT1, RMI1, RNASEH2A, RNF208, RNF4, RNF43, RNPS1, RPA3, RPL26L1, RPL39L, RPN2, RPP40, RRBP1, RRM1, RRS1, RTEL1, RTL8A, RUSC1, RUSF1, RXYLT1, S100A11, SAC3D1, SALL2, SAR1B, SATB2, SBF1, SCAMP3, SCAMP4, SCG5, SCRIB, SCRN1, SCYL3, SDC1, SDF2L1, SDHA, SDHC, SEC24D, SEC61A1, SEC61G, SEL1L3, SEMA4F, SEPHS2, SERPINH1, SEZ6L2, SF3B4, SFN, SFXN1, SGPL1, SGSM3, SH3BP1, SHC1, SHCBP1, SHMT2, SIDT1, SIGMAR1, SIL1, SIPA1L3, SIX2, SKA1, SKIC2, SKP2, SLC12A8, SLC16A7, SLC17A9, SLC1A4, SLC1A7, SLC25A1, SLC25A10, SLC25A13, SLC25A16, SLC25A22, SLC2A1, SLC2A4RG, SLC2A5, SLC35A2, SLC35B1, SLC35F2, SLC38A1, SLC38A7, SLC39A4, SLC50A1, SLC52A2, SLC5A6, SLC67A1, SLC6A3, SLC6A8, SLC7A1, SLC7A5, SMARCA4, SMARCC1, SMC4, SMG5, SMG7, SMPDL3B, SMURF1, SMYD3, SMYD5, SND1, SNF8, SNRNP25, SNRPG, SNX13, SORD, SOX11, SOX12, SOX4, SOX9, SPAG4, SPAG5, SPATS2, SPATS2L, SPC25, SPDEF, SPDL1, SPINK1, SPINK2, SPINT1, SPINT2, SPOCK1, SPP1, SPR, SPTB, SRD5A1, SRD5A3, SRM, SRPK1, SRPRB, SRPX2, SSH3, SSR1, SSR2, SSR4, SSRP1, ST14, STAMBP, STAP2, STAT1, STAU1, STEAP3, STIL, STIP1, STK39, STRA6, STT3A, STX6, STYK1, STYXL1, SULF1, SULT1C2, SUSD4, SYNGR3, SYNJ2, SYTL2, TACC3, TACO1, TAF6, TARS1, TAX1BP1, TBC1D9B, TBL3, TBXT, TCF3, TCFL5, TCN1, TDP1, TELO2, TFAP2A, TFAP2C, TFB2M, TFDP2, TFR2, TGFA, THBS2, THOC5, THOC6, THY1, TIAL1, TIMELESS, TIMM17B, TIMM8A, TIMM9, TIMP1, TK1, TM7SF2, TM9SF1, TM9SF4, TMC5, TMC6, TMED3, TMED9, TMEM106C, TMEM132A, TMEM134, TMEM156, TMEM158, TMEM177, TMEM186, TMEM208, TMEM214, TMEM248, TMEM62, TMEM63A, TMPO, TMPRSS4, TNC, TNFRSF12A, TNFRSF21, TOM1L1, TOMM34, TOP2A, TOP6BL, TOX3, TPBG, TPD52L2, TPI1, TPX2, TRADD, TRAP1, TRIB3, TRIM2, TRIM24, TRIM27, TRIP13, TRIT1, TRMT2A, TROAP, TRPC4AP, TRRAP, TSEN34, TSFM, TSKU, TSLIG3A, TSPAN6, TSR1, TSR3, TTI1, TTK, TTLL12, TUBA4A, TUBB2B, TUBB3, TUBG1, TUFM, TUFT1, TYMP, TYMS, UBE2C, UBE2H, UBE2I, UBE2K, UBE2O, UBE2S, UBE2Z, UBFD1, UCHL5, UGGT1, UPK3A, URGCP, UTP25, VAPB, VARS1, VCAN, VDR, VPS35, VPS41, VPS45, VWA1, WDHD1, WDR12, WDR45B, WDR46, WDR74, WDR77, XKR8, XPO6, XYLT2, YARS1, YIF1A, YIPF1, YIPF2, YIPF4, YTHDF1, YWHAZ, ZDHHC13, ZDHHC18, ZFPL1, ZMIZ2, ZMYND8, ZNF146, ZNF207, ZNF212, ZNF217, ZNF239, ZNF281, ZNF322, ZNF384, ZNF512B, ZNF587, ZNF593, ZNF692, ZNF7, ZNF771, ZNF839, ZNHIT6, ZSCAN16, ZWINT

Column: 13046_2019_1092_MOESM1_ESM.xlsx-GSE7670-Gene_symbol
Caption: patients in these three datasets were identified by using limma package, respectively (Additional file **1**)  Differentially-expressed genes from LUAD patients and normal patients in GSE32863, GSE7670 and TCGA-LUAD datasets, respectively. (XLSX 2088 kb)
Genes (1637): AARS1, ABCA12, ABCA4, ABCB6, ABCB9, ABCC3, ABCE1, ABCF1, ABCF2, ABCF3, ABHD11, ABTB2, ACACA, ACAD8, ACHE, ACOT11, ACOT13, ACOX1, ACP1, ACP6, ACTL6A, ACTR5, ADAM12, ADAM28, ADAM8, ADAMDEC1, ADAR, ADGRF1, ADGRG1, ADK, ADORA1, ADORA2B, ADORA3, ADRM1, AGA, AGAP2, AGR2, AGRN, AGT, AHCY, AHNAK2, AIFM1, AIM2, AIMP1, AIMP2, AK2, AKAP1, AKR1A1, AKR1B10, ALAD, ALDH18A1, ALDH3B2, ALDOA, ALG3, ALG6, ALG8, ALKBH4, AMMECR1, AMPD3, AMZ2, ANGEL1, ANKEF1, ANP32E, ANTKMT, AOC1, AP1B1, AP1G2, AP1M2, AP1S1, AP2B1, AP3D1, APEX1, APEX2, APLP1, APOO, APOOL, APRT, ARF5, ARFIP2, ARHGEF16, ARHGEF9, ARL1, ARMCX5, ARSL, ASCC3, ASF1B, ASIC1, ASL, ASNS, ASPH, ASPHD1, ASPM, ASS1, ATAT1, ATF6, ATG12, ATIC, ATMIN, ATP10B, ATP13A2, ATP1B1, ATP2A2, ATP5MC1, ATP5MJ, ATP5PD, ATP6V0E2, ATP6V1C1, ATP6V1D, AUP1, AURKA, AURKAIP1, AURKB, AVEN, AVL9, AZIN1, B3GAT3, B3GNT3, B4GALT2, B4GALT3, B4GALT7, BACE2, BANF1, BARD1, BASP1, BATF, BBLN, BBS9, BCAP31, BCKDK, BCL9, BCR, BEAN1, BET1, BIK, BIRC5, BLM, BLNK, BLVRA, BMS1, BORA, BPHL, BPIFA1, BRCA1, BRCC3, BRMS1, BSPRY, BUB1, BUB1B, BUD23, BZW2, C11orf24, C1GALT1, C1GALT1C1, C1orf35, CA10, CABYR, CACNB3, CACYBP, CAD, CALML5, CALR, CALU, CANT1, CANX, CAPN1, CAPN15, CARM1, CASK, CASP6, CAST, CBLC, CBS, CBX1, CBX3, CBX5, CCDC134, CCDC28B, CCDC86, CCHCR1, CCN4, CCNA2, CCNB1, CCNB2, CCNC, CCNE1, CCNE2, CCNF, CCNO, CCT2, CCT5, CCT6A, CCT8, CD180, CD207, CD24, CD2AP, CD47, CDC123, CDC20, CDC25A, CDC25C, CDC45, CDC50B, CDC5L, CDC6, CDCA3, CDCA4, CDCA8, CDCP1, CDH1, CDH3, CDK1, CDK16, CDK2AP1, CDK4, CDK5, CDK5RAP1, CDKN2A, CDKN3, CDT1, CEACAM1, CEACAM5, CEACAM6, CELSR3, CENPE, CENPF, CENPI, CENPM, CENPN, CENPU, CEP15, CEP250, CEP43, CEP55, CEP70, CEP72, CERS6, CFB, CHAF1A, CHAF1B, CHCHD2, CHD1L, CHEK1, CHEK2, CHGB, CHI3L1, CHPF, CHPF2, CHST15, CIAO3, CIB1, CILP, CISD1, CKAP2, CKAP4, CKAP5, CKLF, CKS1B, CKS2, CLBA1, CLCN3, CLCN7, CLDN3, CLDN4, CLDN7, CLEC5A, CLINT1, CLN3, CLN6, CLNS1A, CLTC, CMC2, CNIH4, CNP, CNPY2, COA1, COA3, COA4, COASY, COIL, COL10A1, COL11A1, COL17A1, COL18A1, COL1A1, COL1A2, COL3A1, COL5A1, COL5A2, COL6A3, COL7A1, COL8A2, COL9A2, COMP, COPA, COPB1, COPB2, COPG1, COPS6, COQ9, CORO1B, COX5B, CP, CPD, CPNE7, CPOX, CPSF4, CPSF6, CR2, CRABP2, CREB3L1, CRELD2, CRLF1, CSE1L, CSNK1D, CSNK2B, CSPG5, CST1, CST2, CST4, CST8, CSTF1, CSTF2, CSTF3, CTPS1, CTPS2, CTTN, CUL7, CUTA, CXCL13, CXCL14, CYB561, CYBC1, CYCS, CYP1B1, CYP27B1, CYP2J2, CYREN, DAP, DAP3, DBF4, DBN1, DBNDD1, DCBLD2, DCLK1, DCTN5, DCTPP1, DDOST, DDX27, DDX41, DDX52, DDX56, DECR2, DENND1A, DENND6B, DEPTOR, DERL1, DESI1, DFFA, DHCR7, DHFR, DHRS7, DHTKD1, DHX40, DIO1, DIO2, DIPK1A, DLG3, DLG5, DLGAP5, DNA2, DNAAF5, DNAJA3, DNAJC12, DNAJC9, DNM2, DNMT1, DNMT3B, DNPH1, DOK5, DONSON, DPAGT1, DPH2, DPM2, DPP3, DPP4, DPY19L1, DROSHA, DSG2, DSP, DST, DTL, DTYMK, DUS1L, E2F1, E2F3, E2F8, EBP, ECM1, ECT2, EEF1A2, EEF1D, EEF1E1, EFCAB11, EFNA1, EFNA3, EFNA4, EFNA5, EGFR, EGLN3, EIF2AK1, EIF2B2, EIF2S1, EIF3B, EIF3I, EIF4E2, EIF4EBP1, EIF6, EIPR1, ELF3, ELL3, ELMO3, ELOB, EMC9, EN2, ENC1, ENO1, ENO2, ENO3, ENY2, EOLA2, EPCAM, EPHA1, EPHB2, EPHB3, EPHX3, EPN3, EPRS1, ERAL1, ERBB2, ERBB3, ERC2, ERCC6L, ERGIC3, ERI2, ERO1A, ESPL1, ESRP1, ESRRA, ETNK2, ETV4, EVPL, EXOC7, EXOSC4, EXOSC5, EZH2, F12, F2RL1, FA2H, FADD, FAF2, FAM13A, FAM50A, FANCA, FANCI, FAP, FASTK, FASTKD3, FAT1, FBXL18, FBXL6, FBXO2, FBXO28, FBXO34, FBXO9, FCGBP, FCHO1, FEN1, FERMT1, FGD6, FH, FHL2, FIRRM, FKBP11, FKBP14, FKBP3, FKBP4, FKBPL, FLAD1, FLNB, FNDC4, FOXA1, FOXK2, FOXM1, FPGS, FRK, FTSJ1, FUCA1, FUT2, FUT3, FUT6, FUT8, FZR1, GABBR2, GAD1, GAL3ST4, GALE, GALNT1, GALNT10, GALNT14, GALNT2, GALNT3, GALNT6, GALNT7, GAPDH, GAR1, GART, GCAT, GCDH, GCNT3, GDF15, GEMIN6, GFER, GFPT1, GFRA3, GFUS, GGCT, GGCX, GID8, GINS1, GINS2, GINS4, GJB1, GLB1L2, GLRX2, GLRX3, GLRX5, GLS2, GMDS, GMFB, GMNN, GMPPA, GMPS, GNPDA1, GOLGA1, GOLGA5, GOLM1, GOLPH3L, GOLT1B, GON4L, GORASP2, GOSR1, GOSR2, GOT2, GPAA1, GPC4, GPI, GPN2, GPR37, GPR87, GPRC5C, GPS1, GPSM2, GRAMD4, GRB10, GRB14, GRB7, GREM1, GRHL2, GRIK2, GSDMB, GSDME, GSPT1, GSS, GTF2IRD1, GTF3C2, GTPBP2, GTPBP3, GTSE1, GUCA1A, GUSB, GYG2, H1-0, H2AC25, H2AX, H2AZ2, H2BC12, H2BC5, H4C11, HABP2, HARS2, HAX1, HCFC1R1, HDAC1, HDAC3, HDGF, HDHD3, HDHD5, HDLBP, HEATR1, HEBP2, HELLS, HFE, HGD, HGH1, HGS, HIF1A, HILPDA, HJURP, HMBS, HMGA1, HMGA2, HMGB2, HMGB3, HMGXB3, HMMR, HMOX2, HNRNPAB, HNRNPC, HOMER3, HOOK1, HOOK2, HOXA10, HOXB7, HPN, HPRT1, HPSE, HS2ST1, HS3ST1, HSD17B10, HSPA4, HSPA5, HSPA9, HSPB1, HSPD1, HSPE1, HTATIP2, HUS1, HUWE1, HYAL3, HYOU1, IARS1, ICA1, ICMT, IDE, IDH1, IDH2, IDH3G, IFI6, IFITM1, IFNAR2, IFNGR2, IFRD2, IFT20, IFT25, IFT27, IGF2BP3, IGFBP3, IGSF3, IKBKG, IKZF3, IL13RA1, IL2RA, ILF2, ILF3, IMP4, INAVA, INPP5J, INTS1, INTS5, INTS8, IPO4, IPO9, IQCE, IRAK1, IRF6, IRF7, IRX5, ISG15, ITCH, ITGA2, ITGB3BP, ITGB4, ITM2C, ITPA, ITPKA, JMJD4, JPT1, JTB, JUP, KAT2A, KCNK1, KCNK12, KCNK5, KCNN4, KCTD13, KCTD5, KDELR2, KDELR3, KDM1A, KDM5B, KDM5C, KHDC4, KIF11, KIF14, KIF15, KIF18A, KIF18B, KIF20A, KIF22, KIF2A, KIF2C, KIF4A, KLC2, KLHL7, KNOP1, KNTC1, KPNA1, KPNA2, KPNB1, KRI1, KRT10, KRT15, KRT16, KRT18, KRT19, KRT7, KRT8, L2HGDH, LACTB2, LAD1, LAGE3, LAMB3, LAMC1, LAMP2, LAMP5, LANCL2, LAPTM4B, LARP1, LARS2, LCMT1, LCN2, LDAF1, LDB1, LDHA, LDOC1, LGALS3BP, LGALS8, LGR4, LGSN, LIG1, LIG3, LIMK1, LMAN2, LMNB1, LMNB2, LONP1, LOX, LOXL2, LPCAT1, LRBA, LRPPRC, LRRC15, LRRC20, LRRC59, LRRC8B, LRRC8D, LSM12, LSM4, LSM5, LSR, LY6D, LY6E, LYPD1, LYPLA1, LYPLA2, MACO1, MAD2L1, MAGED1, MAGEF1, MAML1, MAN1A2, MANF, MAP3K13, MAP3K9, MAP7, MAPK13, MARCHF6, MARCKSL1, MARK2, MAST2, MAZ, MB, MCAT, MCCC2, MCM2, MCM3, MCM4, MCM5, MCM6, MCM7, MCTS1, MDH2, MDK, MEA1, MED20, MELK, MEN1, MEST, MET, METTL1, METTL13, METTL17, METTL18, METTL25B, MFAP2, MGAT2, MGAT4B, MGRN1, MICAL2, MIF, MIOS, MIS18A, MKI67, MLEC, MLIP, MLST8, MMACHC, MMP1, MMP10, MMP11, MMP12, MMP13, MMP15, MMP3, MMP7, MMP9, MNX1, MOCOS, MORC2, MOSPD1, MOSPD3, MPZL1, MPZL2, MR1, MRGBP, MRM1, MRM2, MRPL12, MRPL15, MRPL17, MRPL2, MRPL20, MRPL22, MRPL3, MRPL40, MRPL42, MRPL49, MRPL58, MRPL9, MRPS10, MRPS12, MRPS16, MRPS17, MRPS30, MRPS33, MRPS34, MRPS7, MSH3, MSH6, MSRB1, MTCH2, MTERF3, MTFR1, MTHFD1, MTHFD2, MTIF2, MTX1, MTX2, MUC1, MUC16, MUC3B, MUC5B, MX1, MX2, MXRA5, MYBL2, MYDGF, MYO1E, MYO6, MYO7A, MYO9B, MYOF, MZB1, NAA10, NAA35, NAA40, NADK, NARF, NASP, NAT10, NAT9, NCAPG, NCAPG2, NCAPH, NCBP2, NCDN, NDC1, NDC80, NDUFA6, NDUFB11, NDUFS1, NDUFS6, NDUFV1, NEFH, NEK2, NELFCD, NET1, NETO2, NEU1, NFATC2IP, NFE2L3, NFS1, NFYA, NHP2, NIPBL, NIPSNAP1, NIT1, NIT2, NKIRAS2, NKRF, NLE1, NME1, NME4, NMT1, NMU, NOC2L, NOL11, NOL3, NOL6, NOL7, NONO, NOP16, NOX1, NOX4, NPEPPS, NPLOC4, NPM1, NPM3, NPTX2, NQO1, NR2F6, NREP, NRIP3, NSD2, NSL1, NSUN5, NT5DC2, NT5E, NTAQ1, NTN1, NUDT1, NUDT21, NUP107, NUP155, NUP205, NUP210, NUP37, NUP42, NUP43, NUP62, NUP62CL, NUP85, NUP88, NUSAP1, NVL, OAS1, OAZ3, ODR4, OGFOD3, OGFR, OGT, OIP5, OLA1, OPLAH, ORC5, ORC6, OSBPL2, OSBPL3, OTUB2, OVOL2, OXLD1, P2RY6, P3H1, P3H4, P4HA1, P4HB, PA2G4, PABPC1, PABPC3, PAEP, PAFAH1B3, PAICS, PAIP1, PAK1, PAK6, PALB2, PAM, PAM16, PAQR4, PARM1, PARN, PARP1, PARP2, PAXIP1, PBK, PC, PCCB, PCDH7, PCGF3, PCLAF, PCLO, PCNA, PCP4, PCSK1N, PDCD6, PDGFC, PDHA1, PDIA4, PDIA6, PDK1, PDLIM4, PDXK, PERP, PEX11B, PEX6, PFAS, PFDN4, PFKL, PFKP, PGAP6, PGF, PGK1, PGLS, PGRMC1, PHC2, PHKA1, PHLDA2, PIAS3, PIGF, PIGT, PIM2, PIMREG, PITX1, PKM, PKMYT1, PKP3, PLA2G12A, PLAC1, PLAU, PLEK2, PLIN3, PLK1, PLK4, PLOD1, PLOD2, PLOD3, PLP2, PLPP2, PLS1, PLXNA3, PLXNB3, PMAIP1, PMEPA1, PMF1, PMM2, PMPCB, PNO1, PNPLA4, PNPO, PODXL2, POLA2, POLB, POLD1, POLD2, POLDIP2, POLE2, POLM, POLQ, POLR1C, POLR2D, POLR2H, POLR3K, POMT2, PON1, PON2, PON3, POP4, POSTN, POU2AF1, PPAT, PPDPF, PPFIA1, PPFIBP2, PPIB, PPIC, PPIE, PPIF, PPIH, PPME1, PPP1CA, PPP1R14B, PPP2R3A, PPP4C, PQBP1, PRC1, PRDX2, PRDX4, PREB, PRIM1, PRKCA, PRKCSH, PRKDC, PRMT3, PRR15L, PRR36, PRRC1, PRRC2A, PRSS22, PRSS8, PSAT1, PSG1, PSMA1, PSMA2, PSMA5, PSMB2, PSMB3, PSMB4, PSMB5, PSMC1, PSMC4, PSMD11, PSMD12, PSMD14, PSMD2, PSMD3, PSMD4, PSME3, PSME4, PSMG1, PSPH, PTBP3, PTGES, PTGES2, PTK6, PTK7, PTP4A2, PTPN3, PTPRF, PTPRU, PTRH2, PTS, PTTG1, PUF60, PUS1, PUS7, PYCR1, PYCR3, PYGL, QPCT, QPRT, RAB15, RAB22A, RAB25, RAB26, RAB27A, RAB2A, RAB38, RABEP2, RABIF, RAC1, RACGAP1, RAD1, RAD51AP1, RAD54B, RAE1, RAI14, RAMP1, RANBP1, RANGAP1, RAP2B, RASSF4, RBBP4, RBBP7, RBBP8, RBCK1, RCC1, RCC1L, RCN1, RCN3, RDH11, RECQL4, RECQL5, REPIN1, RER1, RETREG2, RFC2, RFC3, RFC4, RFC5, RGS17, RGS20, RHBDF2, RHEB, RHOBTB3, RHOD, RHOT2, RIOK2, RIOX1, RIOX2, RIPK4, RIT1, RITA1, RMI1, RNASEH1, RNASEH2A, RNF208, RNF4, RNF43, RNPS1, RPA3, RPL26L1, RPL39L, RPN2, RPP40, RRAS2, RRBP1, RRM1, RRM2, RRP9, RRS1, RTEL1, RTL8A, RUSC1, RUSF1, RUVBL1, RXYLT1, S100A1, S100A11, S100A14, S100A2, SAC3D1, SALL2, SAMD4A, SAP30L, SAR1B, SARM1, SATB2, SBF1, SCAMP3, SCAMP4, SCG5, SCRIB, SCRN1, SCYL3, SDC1, SDF2, SDF2L1, SDHA, SDHC, SEC22B, SEC24A, SEC24D, SEC61A1, SEC61G, SEL1L3, SEMA4F, SEPHS2, SERBP1, SERPIND1, SERPINE2, SERPINH1, SEZ6L2, SF3B4, SFN, SFT2D2, SFXN1, SGPL1, SGSM3, SH3BP1, SHC1, SHCBP1, SHMT2, SIDT1, SIGMAR1, SIL1, SIPA1L3, SIX2, SKA1, SKIC2, SKP2, SLBP, SLC12A7, SLC12A8, SLC16A7, SLC17A9, SLC1A4, SLC1A7, SLC25A1, SLC25A10, SLC25A13, SLC25A16, SLC25A22, SLC2A1, SLC2A4RG, SLC2A5, SLC33A1, SLC35A2, SLC35B1, SLC35F2, SLC38A1, SLC38A7, SLC39A4, SLC50A1, SLC52A2, SLC5A6, SLC67A1, SLC6A3, SLC6A8, SLC7A1, SLC7A11, SLC7A5, SMARCA4, SMARCC1, SMARCE1, SMC4, SMCO4, SMG5, SMG7, SMG8, SMPDL3B, SMS, SMURF1, SMYD3, SMYD5, SNAP29, SND1, SNF8, SNRNP25, SNRPD1, SNRPE, SNRPG, SNX13, SOAT2, SORD, SOX11, SOX12, SOX4, SOX9, SPAG4, SPAG5, SPATA20, SPATS2, SPATS2L, SPC25, SPDEF, SPDL1, SPINK1, SPINK2, SPINT1, SPINT2, SPOCK1, SPP1, SPR, SPTB, SPTLC2, SQSTM1, SRD5A1, SRD5A3, SRI, SRM, SRP54, SRPK1, SRPRB, SRPX2, SSH3, SSR1, SSR2, SSR4, SSRP1, ST14, STAM2, STAMBP, STAP2, STARD5, STAT1, STAU1, STEAP1, STEAP1B, STEAP3, STIL, STIP1, STK17A, STK39, STRA6, STT3A, STX10, STX6, STYK1, STYXL1, SUGCT, SULF1, SULT1C2, SUSD4, SYNCRIP, SYNGR3, SYNJ2, SYTL2, TACC3, TACO1, TAF10, TAF6, TARS1, TAX1BP1, TBC1D9B, TBCE, TBL2, TBL3, TBXT, TCF3, TCFL5, TCN1, TDO2, TDP1, TECR, TELO2, TENM4, TFAP2A, TFAP2C, TFB2M, TFDP2, TFPI2, TFR2, TGFA, TGFBI, THBS2, THBS4, THOC5, THOC6, THY1, TIAL1, TIMELESS, TIMM17A, TIMM17B, TIMM8A, TIMM9, TIMP1, TJP3, TK1, TKFC, TM7SF2, TM9SF1, TM9SF3, TM9SF4, TMBIM6, TMC5, TMC6, TMCO1, TMED10, TMED3, TMED9, TMEM106B, TMEM106C, TMEM132A, TMEM134, TMEM156, TMEM158, TMEM177, TMEM186, TMEM208, TMEM214, TMEM248, TMEM62, TMEM63A, TMEM97, TMPO, TMPRSS11E, TMPRSS4, TNC, TNFRSF11A, TNFRSF12A, TNFRSF21, TNFSF9, TNIK, TNK1, TOM1L1, TOMM20, TOMM34, TOMM70, TOP2A, TOP6BL, TOR3A, TOX3, TP53I11, TP63, TPBG, TPD52, TPD52L2, TPI1, TPX2, TRABD, TRADD, TRAM1, TRAP1, TRIB3, TRIM2, TRIM24, TRIM27, TRIM68, TRIP13, TRIT1, TRMT2A, TROAP, TRPC4AP, TRRAP, TSEN34, TSFM, TSKU, TSLIG3A, TSPAN6, TSR1, TSR3, TTC38, TTC9, TTI1, TTK, TTLL12, TUBA4A, TUBB, TUBB2B, TUBB3, TUBG1, TUFM, TUFT1, TYMP, TYMS, UBE2A, UBE2C, UBE2H, UBE2I, UBE2K, UBE2O, UBE2S, UBE2Z, UBFD1, UBL4A, UCHL1, UCHL5, UGGT1, UMPS, UNC119, UPK3A, UPP1, UQCRQ, URB1, URGCP, USP18, UTP18, UTP25, VAPB, VARS1, VCAN, VDR, VKORC1, VOPP1, VPS35, VPS41, VPS45, VPS72, VWA1, WDFY3, WDHD1, WDR12, WDR3, WDR45B, WDR46, WDR74, WDR77, WFDC2, WHRN, WIPI2, XKR8, XPO6, XRCC4, XYLT2, YARS1, YIF1A, YIPF1, YIPF2, YIPF3, YIPF4, YIPF6, YKT6, YTHDF1, YWHAZ, ZDHHC13, ZDHHC18, ZDHHC4, ZFPL1, ZFTRAF1, ZMIZ2, ZMYND8, ZNF117, ZNF146, ZNF16, ZNF207, ZNF212, ZNF217, ZNF239, ZNF281, ZNF322, ZNF384, ZNF512B, ZNF587, ZNF593, ZNF614, ZNF692, ZNF7, ZNF771, ZNF783, ZNF839, ZNF93, ZNHIT3, ZNHIT6, ZSCAN16, ZSCAN32, ZWINT
